Paper: PMC6498542
Source: Rummagene, which extracts columns of genes from supplementary tables. Genes are given as human symbols even where the study used another organism, and not in the table's order.

Column: 12865_2019_292_MOESM9_ESM.xlsx-ZFP36_paper_immune_response_gen-SYMBOL
Caption: compared with that observed in macrophages in previous studies (for details see Additional file **9**)  Immune_response_gene_FPKM. (XLSX 71 kb)
Genes (960): ABI1, ABL1, ACKR2, ACKR4, ACOD1, ACTB, ACTG1, ACTR2, ACTR3, ADAM8, ADAR, ADARB1, ADCY1, ADCY2, ADCY3, ADCY4, ADCY5, ADCY6, ADCY7, ADCY9, AGER, AGO1, AGO2, AGO3, AGO4, AIM2, AIRE, AKIRIN2, AKT1, AKT1S1, ALOX15, AMBP, APLN, APOA1, APOA2, APOBEC3A, APOBEC3B, APOBEC3C, APOBEC3D, APOBEC3F, APOBEC3G, APOBEC3H, APOL1, APP, AQP9, ARHGDIB, ARHGEF2, ARPC1A, ARPC2, ARPC3, ARPC4, ARPC5, ART1, ATF1, ATF2, ATG12, ATG5, ATG9A, ATP6V0A2, AXL, AZGP1, B2M, BAD, BAIAP2, BCAP31, BCL10, BCL2, BCL2L1, BCL3, BCL6, BIRC2, BIRC3, BLNK, BMP6, BMPR1A, BPI, BPIFA1, BPIFB1, BPIFB3, BRK1, BST1, BST2, BTC, BTK, BTLA, C1QA, C1QB, C1QBP, C1QC, C1R, C1RL, C1S, C2, C3, C4A, C4B, C4BPA, C4BPB, C5, C5AR1, C6, C7, C8A, C8G, C9, CACTIN, CALM1, CAMK4, CAMP, CAPZA1, CAPZA2, CARD11, CARD9, CASP1, CASP10, CASP8, CASP9, CBLB, CCL1, CCL11, CCL16, CCL17, CCL2, CCL20, CCL22, CCL24, CCL25, CCL26, CCL27, CCL28, CCL4, CCL5, CCL7, CCL8, CCR1, CCR10, CCR2, CCR4, CCR5, CCR7, CCR9, CD14, CD160, CD164, CD180, CD19, CD1D, CD200, CD200R1, CD209, CD226, CD24, CD247, CD27, CD274, CD276, CD28, CD300A, CD300E, CD300LB, CD34, CD36, CD37, CD3D, CD3E, CD3G, CD4, CD40, CD40LG, CD46, CD55, CD59, CD7, CD70, CD74, CD79B, CD80, CD81, CD83, CD86, CD8A, CD96, CDC42, CDH1, CDK1, CDKN1A, CDKN1B, CEACAM8, CEBPB, CEBPG, CERT1, CFB, CFD, CFH, CFI, CFL1, CFP, CGAS, CHID1, CHIT1, CHUK, CIITA, CLEC10A, CLEC4A, CLEC4D, CLEC4E, CLEC5A, CLEC7A, CLNK, CLU, CMKLR1, CNIH1, CNPY3, CNR2, COL3A1, COLEC12, CORO1A, CR1, CR2, CRCP, CREB1, CREBBP, CRHR1, CRIP1, CRISP3, CRK, CRTAM, CSF1, CSF1R, CSF2, CSF3, CST7, CTLA4, CTNNB1, CTSB, CTSC, CTSG, CTSH, CTSK, CTSL, CTSS, CTSW, CX3CL1, CX3CR1, CXADR, CXCL1, CXCL10, CXCL11, CXCL12, CXCL14, CXCL2, CXCL3, CXCL5, CXCL9, CXCR5, CYBA, CYBB, CYFIP2, CYLD, CYP11B1, CYSLTR2, DAB2IP, DDOST, DDX3X, DDX41, DDX60, DHX36, DHX58, DHX9, DMBT1, DOCK1, DOCK2, DPP8, DTX4, DUSP10, DUSP3, DUSP4, DUSP6, DUSP7, EBI3, ECM1, ECSIT, EDA, EGF, EGFR, EIF2AK2, ELANE, ELK1, ELMO1, ELMO2, ELP1, ENDOU, ENPP1, ENPP2, ENPP3, EOMES, EP300, ERAP1, ERBB2, ERBB3, ERBB4, EREG, ETS1, EXO1, EXOSC9, F12, F2RL1, FADD, FAS, FAU, FCAR, FCER1A, FCER1G, FCER2, FCGR2A, FCGR2B, FCGR2C, FCGRT, FCN1, FCN2, FER, FGF1, FGF10, FGF16, FGF17, FGF18, FGF2, FGF20, FGF22, FGF23, FGF4, FGF5, FGF6, FGF7, FGF8, FGF9, FGFR1, FGFR2, FGFR3, FGFR4, FGR, FKBP1A, FOS, FOXJ1, FOXO1, FOXO3, FOXO4, FOXP3, FRS2, FTH1, FUT7, FYB1, FYN, GAB1, GAB2, GATA3, GBP2, GBP6, GEM, GPER1, GPI, GPR183, GPR65, GRAP2, GRB2, GRK2, GSK3A, GSK3B, GTPBP1, GZMM, H2BC11, H2BC12, H2BC12L, H2BC21, HAMP, HBEGF, HCK, HCST, HERC5, HFE, HLA-A, HLA-B, HLA-C, HLA-DMA, HLA-DMB, HLA-DOA, HLA-DOB, HLA-DRA, HLA-DRB1, HLA-E, HLA-F, HMGB1, HPX, HRAS, HRG, HRH2, HSP90AA1, HSP90AB1, HSP90B1, HSPD1, ICAM1, ICAM2, ICAM3, ICAM4, ICOS, IDO1, IFI16, IFI44L, IFI6, IFIH1, IFIT5, IFITM1, IFITM2, IFITM3, IFNA13, IFNA16, IFNA2, IFNB1, IFNE, IFNL1, IFNLR1, IFNW1, IGF1R, IGSF6, IK, IKBKB, IKBKE, IKBKG, IL10, IL10RB, IL12A, IL12B, IL12RB1, IL13, IL15, IL16, IL17A, IL18, IL18BP, IL18R1, IL18RAP, IL19, IL1A, IL1B, IL1R1, IL1R2, IL1RAP, IL1RN, IL2, IL20RB, IL21, IL23A, IL23R, IL27, IL27RA, IL2RA, IL2RG, IL32, IL33, IL33R, IL34, IL36B, IL36G, IL37, IL4, IL4R, IL5, IL6, IL6R, IL6ST, IL7, IL7R, ILF2, INPP5D, IRAK1, IRAK2, IRAK3, IRAK4, IRF1, IRF3, IRF7, IRF8, IRGM, IRS1, IRS2, ISG15, ITCH, ITGA4, ITGAD, ITGAL, ITGAM, ITGB1, ITGB2, ITGB7, ITK, ITPR1, ITPR2, ITPR3, JAK3, JAM3, JAML, JUN, KIT, KITLG, KL, KLB, KLRC1, KLRC2, KLRD1, KLRG1, KLRK1, KRAS, LAT, LAT2, LAX1, LBP, LCK, LCN2, LCP1, LCP2, LGALS3, LGMN, LGR4, LIF, LILRA5, LIMK1, LRRFIP1, LST1, LTA, LTB, LTB4R, LTF, LY75, LY86, LY96, LYN, LZTS1, MADCAM1, MALT1, MAP2K1, MAP2K2, MAP2K3, MAP2K4, MAP2K6, MAP2K7, MAP3K1, MAP3K14, MAP3K5, MAP3K7, MAP4K2, MAPK1, MAPK10, MAPK11, MAPK14, MAPK3, MAPK7, MAPK8, MAPK9, MAPKAP1, MAPKAPK2, MAPKAPK3, MARCO, MASP1, MASP2, MAVS, MBL2, MBP, MDM2, MEF2A, MEF2C, MEFV, MICA, MICB, MID2, MIF, MLST8, MNX1, MOV10, MR1, MRE11, MS4A1, MS4A2, MSRB1, MST1R, MTOR, MUL1, MX1, MYD88, MYH2, MYL11, MYO10, MYO1C, MYO1F, NAIP, NCF1, NCF2, NCF4, NCK1, NCKAP1, NCKIPSD, NCOR2, NDFIP1, NECTIN1, NECTIN2, NEDD4, NFATC1, NFATC2, NFATC3, NFIL3, NFKB1, NFKB2, NFKBIA, NFKBIB, NLRC4, NLRC5, NLRP1, NLRP10, NLRP3, NLRP6, NLRX1, NOD1, NOD2, NOS2, NOTCH1, NOTCH2, NR4A1, NRAS, NRG1, NRG2, NRG4, NRROS, OAS1, OAS2, OAS3, OLFM4, OPRD1, OPRK1, OSM, OTUD5, OTUD7B, P2RX7, PADI4, PAK1, PAK2, PANX1, PAX5, PCBP2, PDCD1, PDCD1LG2, PDE1A, PDE1B, PDE1C, PDGFA, PDGFB, PDGFRA, PDGFRB, PDPK1, PELI1, PELI2, PF4, PGLYRP1, PGLYRP2, PGLYRP3, PHLPP1, PHLPP2, PIK3C3, PIK3CA, PIK3CB, PIK3CD, PIK3CG, PIK3R1, PIK3R2, PIK3R4, PIN1, PKHD1L1, PLA2G1B, PLA2G6, PLCG1, PLCG2, PLD2, PLSCR1, PML, PNP, POLR1C, POLR1D, POLR2E, POLR2F, POLR2H, POLR2K, POLR2L, POLR3A, POLR3B, POLR3C, POLR3D, POLR3E, POLR3F, POLR3G, POLR3GL, POLR3H, POLR3K, POU2AF1, POU2F2, PPARG, PPBP, PPP2R5D, PPP3CA, PPP3CB, PPP3R1, PRELID1, PRF1, PRG2, PRG3, PRG4, PRKACA, PRKACB, PRKAR1A, PRKAR1B, PRKAR2A, PRKAR2B, PRKCA, PRKCD, PRKCE, PRKCG, PRKCQ, PRKCSH, PRKD1, PRKDC, PRKRA, PROCR, PROS1, PRSS2, PRSS3, PSEN1, PSEN2, PSMB10, PSTPIP1, PTAFR, PTEN, PTGDR2, PTGER4, PTK2, PTPN11, PTPN22, PTPN6, PTPRC, PVR, PXDN, PYCARD, RAC1, RAET1E, RAET1G, RAF1, RAG1, RASGRP1, RBPJ, RELA, RFX1, RGS1, RICTOR, RIGI, RIPK1, RIPK2, RIPK3, RNF125, RNF135, RPL39, RPS27A, RPS6KA1, RPS6KA2, RPS6KA3, RPS6KA5, RPS6KB2, RSAD2, S100A7, S100A8, S100A9, S100B, S1PR4, SAA1, SAC3D1, SAMHD1, SAMSN1, SARM1, SBNO2, SBSPON, SEBOX, SECTM1, SELL, SEMA3C, SEMA4D, SEMA7A, SERPINB9, SERPING1, SFTPD, SH2D1A, SH2D1B, SHC1, SIGLEC15, SIGLEC16, SIKE1, SIN3A, SIRPB1, SIRT1, SLA2, SLC11A1, SMAD3, SMAD6, SOS1, SP2, SPINK5, SPN, SPNS2, SPON2, SPPL2A, SPPL2B, SRC, SRPK1, SRPK2, SSC5D, ST6GAL1, STAT6, STING1, SUGT1, SUSD2, SYK, TAB1, TAB2, TAB3, TANK, TAPBP, TAX1BP1, TBK1, TBKBP1, TCF12, TCF7, TEC, TENM1, TFE3, TFEB, TGFB1, TGFB2, TGFBR3, THBS1, THEM4, TICAM1, TICAM2, TINAGL1, TIPE2, TIRAP, TLR1, TLR10, TLR2, TLR3, TLR4, TLR5, TLR6, TLR7, TLR8, TLR9, TNF, TNFAIP1, TNFAIP3, TNFRSF11A, TNFRSF14, TNFRSF1B, TNFRSF21, TNFRSF4, TNFSF10, TNFSF11, TNFSF12, TNFSF13, TNFSF13B, TNFSF14, TNFSF15, TNFSF18, TNFSF4, TNFSF8, TNFSF9, TNRC6A, TNRC6B, TNRC6C, TOLLIP, TP53, TRAF2, TRAF3, TRAF3IP2, TRAF6, TRAFD1, TREM1, TREM2, TREML1, TREX1, TRIB3, TRIM11, TRIM13, TRIM14, TRIM15, TRIM21, TRIM22, TRIM25, TRIM26, TRIM27, TRIM28, TRIM31, TRIM32, TRIM35, TRIM5, TRIM56, TRIM62, TRIM8, TSC2, TXK, TXN, TXNIP, TYRO3, TYROBP, UBA52, UBA7, UBB, UBC, UBE2D1, UBE2D2, UBE2D3, UBE2L6, UBE2N, UBE2V1, ULBP1, ULBP3, UNC93B1, VAV1, VAV2, VAV3, VCAM1, VEGFA, VIPR1, VNN1, VTN, WAS, WASF2, WASL, WIPF1, WIPF2, WIPF3, WNT5A, XBP1, XCL1, XIAP, XRCC5, XRCC6, YES1, YTHDF2, YWHAB, ZAP70, ZBP1, ZBTB1, ZC3HAV1, ZEB1, ZFP36, ZP3, ZP4

Column: 12865_2019_292_MOESM2_ESM.txt--Symbol
Caption: and the control, we used criteria of an absolute fold change ≥1.5 or ≤ **2**  Table S2 ZFP36_vs_Ctrl_Sig_DEG. (TXT 135 kb)
Genes (466): ABCA10, ABCA12, ABCA5, ABCG4, ACHE, ACP3, ACSBG2, ACTA2, ADAM19, ADAMTS6, ADAMTSL2, ADD2, ADHFE1, AEBP1, AKR1C1, ALG5, ANKRD1, ANKRD31, ANKRD60, ANO9, AP3B2, AP5Z1, APBB1, APLNR, APOBEC3G, APOC1, APOD, APOL1, APOL3, APOL6, ARL10, ARMCX6, ASAH2B, ASPRV1, ATOH8, ATP1A3, AWAT2, BCAS4, BCKDHA, BCO2, BEST1, BMPER, BTN1A1, C13orf42, C16orf86, C1QL4, C1QTNF2, C2orf15, C2orf92, C4orf50, C6orf163, CA5B, CACNB2, CALCRL, CAMK2A, CAMK2B, CARNS1, CATSPERG, CCDC69, CCDC87, CCL20, CCL26, CCL5, CD4, CD74, CDH17, CELF3, CENPE, CFAP300, CFAP97D1, CGA, CHAC1, CHN1, CHRD, CHRM1, CHRNA7, CHRNA9, CIROZ, CNGA4, COL27A1, CORO1A, CREB5, CSKMT, CXCL11, CXCL2, CYP24A1, CYP3A7-CYP3A51P, CYP4B1, CYP4F2, CYP4F3, DCN, DEF6, DENND2C, DIRAS3, DISP2, DLGAP1, DNAAF11, DNAH6, DOK7, DPEP3, DPF1, DPPA2, DUOXA1, EBF3, EBF4, EFCAB6, EGLN2, EGR3, EMILIN1, EMILIN2, ENHO, ENTPD1, EOMES, EPHB2, EPS8L3, ERO1B, ESR1, EVA1B, EVX1, EXOC3L2, FAAH2, FAM186B, FAT2, FBXO10, FBXO32, FCMR, FDXACB1, FERMT3, FGF1, FLRT3, FOXD3, FRMD5, FSIP2, FTCD, FUT3, FUT5, FUZ, FXYD1, FXYD4, GAB3, GALNT16, GARIN1A, GARNL3, GBP1, GBP2, GH1, GLIPR1, GLIPR2, GPR143, GPR155, GPR55, GPR63, GRAMD2A, GRID1, GRIK2, GRIN2B, GRIN2C, GRIP2, GXYLT2, GZMM, H2AC4, H4C14, HAP1, HCN4, HEPHL1, HERC5, HES4, HGD, HID1, HIVEP3, HLA-F, HMGA2, HOXA4, HOXA6, HPX, HRK, HSD17B14, HSPA6, HUS1B, ID2, ID3, IDO1, IFI27, IFIH1, IFIT2, IFIT3, IFT74, IGFN1, IGSF10, IKZF2, IL1R1, IL23A, IL24, IL34, ILDR2, INPP5D, INPP5J, INSRR, INTS15, IRF5, ISG15, ITGA7, ITGAM, ITK, KCNG1, KCNG3, KCNIP3, KCNJ11, KCNMA1, KIAA0319, KIF12, KIF5A, KLC3, KLF1, KLF15, KLHDC7B, KRT19, KRTAP19-1, LAD1, LAMB4, LAMP3, LASP1NB, LCP1, LDHC, LGALS9, LGSN, LONRF2, LPAR2, LRRC15, LRRC32, LRRC56, LRRC71, LRRC73, LRRIQ1, LY6D, LYPD1, MAK, MAOA, MAP1A, MAP3K12, MAP3K15, MAP7D2, MAPK8IP1, MAPK8IP2, MATN2, MB21D2, MCOLN3, MDFI, MED12L, MFNG, MMP1, MMP13, MMP19, MMP9, MORN3, MOV10L1, MRGPRF, MUC19, MVB12B, MX1, MYLK2, MYO15A, MYO1D, MYOCD, MYOM1, MYOZ1, N4BP2L1, NAV3, NCALD, NDRG4, NECTIN4, NEURL3, NKD1, NKD2, NPAS1, NPIPA2, NPIPA5, NR1H4, NSUN7, NTN5, OAS2, OASL, OR2B8, OTUD7A, P2RX3, PALM3, PAPPA2, PARD6A, PBDC1, PCDHA10, PCDHB2, PCDHB5, PDE1A, PDE7B, PDF, PDGFRL, PDLIM4, PECR, PEG10, PGF, PHF11, PHF21B, PI16, PID1, PKD1L1, PLA1A, PLA2G4C, PLA2G4E, PLAAT4, PLEKHB1, PLIN4, PMEL, POLR2J2, POMZP3, PRICKLE1, PRKCB, PRRG3, PRRT3, PRSS16, PRTN3, PRUNE2, PRX, PSG4, PSMB9, PTGER1, RAB15, RAB36, RAB3B, RAD9B, RASGRF1, RASGRP1, RASL10B, RBBP8NL, RCBTB2, REEP2, RELB, RENBP, RGMA, RHBDL3, RIC3, RIGI, RIPPLY3, RNF25, RPS6KL1, RSAD2, RSPH10B, RTL1, RTN1, SACK1F, SAMD13, SAMD15, SAP25, SBSN, SCARA5, SCN3A, SCN3B, SEPTIN1, SERPINF2, SERPINI1, SERTAD1, SESN2, SH2D1A, SH3GL2, SHBG, SHC2, SIDT1, SLAMF7, SLC13A3, SLC15A3, SLC16A14, SLC1A7, SLC25A27, SLC4A5, SLC51B, SLC61A1, SLC6A12, SLC9A2, SMPDL3B, SNAI3, SNAP25, SOCS2, SORCS1, SOX17, SPACDR, SPATA22, SPEF1, SPHK1, SPINK1, STAT4, STEAP4, STOX1, STX3, STXBP5L, STXBP6, SULT1A4, SVOPL, SYP, SYPL2, SYT11, TCAP, TCF24, TCIM, TCN2, TENT5B, TEX14, TEX29, TFPI, THAP3, TIGD4, TLE2, TM4SF18, TM4SF20, TMC1, TMCC3, TMEM140, TMEM151A, TMEM178A, TMEM198, TMEM240, TMEM89, TMPRSS7, TNFRSF1B, TRAF1, TRIM22, TRPV6, TSGA10, TSPAN33, TTC21A, TVP23C-CDRT4, UBD, UPK1A, USH1G, USP27X, USP29, VASH1, VAV1, VEPH1, VIL1, VPS18, WDR72, WDR97, WNT4, WNT5B, WSCD1, WTIP, XIRP1, XKRX, YPEL1, YTHDF1, ZBTB48, ZC2HC1A, ZC3H11D, ZC4H2, ZFP36, ZHX2, ZNF19, ZNF205, ZNF296, ZNF443, ZNF446, ZNF479, ZNF48, ZNF554, ZNF79, ZNF799, ZP4

Column: 12865_2019_292_MOESM8_ESM.txt--PITX3
Caption: in 497 RASEs (the complete RASEs can be found in Additional files 7 and **8**)  ZFP36_vs_Ctrl_IR_RAS_p0.05_known. (TXT 4 kb)
Genes (14): C1QTNF6, CHST14, ERCC5, FOSB, INO80, NME3, PAK6, R3HCC1, SMAGP, SPACA9, SPDYE5, TINF2, TMOD3, ZNF469

Column: 12865_2019_292_MOESM7_ESM.txt--Symbol
Caption: to identify regulated alternative splicing events (RASEs) with a high confidence, which resulted in 49**7**  ZFP36_vs_Ctrl_NIR_RAS_p0.05. (TXT 147 kb)
Genes (419): ABCA5, ABCB8, ABLIM1, ACAA1, ACAP3, ACSL4, ADAM15, ADAMTS16, ADARB1, ADAT2, ADGRL1, AHDC1, AKT1, ALS2, AMDHD2, AMN1, ANKRD28, ANLN, AOPEP, APH1B, ARF3, ARHGAP11B, ARHGAP23, ARHGEF16, ARL17B, ARL6IP4, ASB7, ATF2, ATF6B, ATM, ATPAF2, ATPSCKMT, ATXN1, ATXN2L, AURKA, AZIN1, BCL2L12, BCL9, BCS1L, BICD1, BKGD, BMAL2, BMP1, BMPR2, BORCS8-MEF2B, BRD1, BRD9, BRPF3, BTN2A1, BUD23, BZW2, C4orf33, CACNB3, CAMLG, CAMTA2, CANT1, CAPN12, CARD19, CARHSP1, CASP8, CAV1, CCDC163, CCDC169-SOHLH2, CCDC18, CCDC88A, CCM2, CD44, CD59, CDC42, CDK2AP1, CDKAL1, CDKN1C, CELSR3, CEP135, CIZ1, CLCN5, CLCN6, CLMB, CLSTN1, CMC2, COL4A6, COMMD4, COPE, COQ8B, CRACDL, CREM, CSNK1D, CTBP2, CUL7, CYTH1, D2HGDH, DAG1, DCAF6, DCAF8, DCUN1D3, DENND1B, DEPDC5, DGKZ, DHRS11, DIS3, DNAAF9, DNAH17, DNHD1, DNMT3A, DPP8, DRC8, DUSP16, DVL2, DYNC2LI1, DYRK4, ECHDC1, EEF1D, EIF4G2, ELOC, EML3, ENDOV, ENTPD6, ETS1, ETV1, FAM120AOS, FAM135A, FAM185A, FAM76B, FANCM, FCGRT, FER, FGFR1, FGFR4, FKBP7, FLNA, FNIP2, FSAF1, GALE, GARNL3, GCLC, GDA, GDPD5, GGA3, GGT1, GLMP, GPR157, GSPT1, GTF2H2C, H3-3B, HAGHL, HBG2, HDAC10, HDAC7, HERPUD1, HES4, HMBOX1, HMCES, HMOX2, HNRNPAB, HPS4, HYI, IL15, IMMP1L, IMMT, INCENP, INTS9, IRF3, KANK1, KANTR, KIAA0319L, KLHDC4, KLHL24, KRABD4, KSR1, LAMTOR4, LETMD1, LIG4, LPIN2, LRIG2, LRP12, LRR1, LTBR, LYST, MAD1L1, MAGI1, MAP2K7, MAP4, MAPK8IP3, MBD1, MDC1, MDGA1, MED31, MEF2A, MET, METTL21A, METTL23, METTL26, MIDEAS, MIER1, MIER3, MKNK1, MPV17, MRPL55, MRPS28, MSL3, MYCBP2, NAF1, NAP1L1, NCBP2, NDE1, NECTIN4, NEDD4L, NEK6, NFATC1, NIN, NIPA2, NLRX1, NOD1, NOS1AP, NPHP3, NPIPB3, NPIPB4, NR1H3, NRSN2, NSMCE2, NT5C, NT5C2, NT5C3A, NTMT1, NUDT2, NUF2, NUMB, NUP42, OBSCN, OGFOD2, OLA1, OPHN1, ORMDL1, OSBP2, PAM16, PAQR6, PBRM1, PCSK6, PDCD6, PDE10A, PDE4C, PDZD2, PDZD7, PER1, PEX13, PEX5, PFAS, PGAP2, PHACTR4, PHAF1, PHLDB1, PHLDB2, PIAS2, PLEC, PLXNA3, PNPLA6, POC1B, POLD2, POLM, POLR2J, POP4, POP5, PPCDC, PPFIA4, PPHLN1, PPP6R3, PPT2, PROS1, PRPF40A, PRUNE1, PSD4, PSEN1, PTBP3, PTGS1, PTPN13, PWWP2B, RABL2B, RAPGEF2, RARA, RASSF5, RBM15, RBM23, RBMS3, RBPMS, RCBTB1, RETREG1, REV1, RHBDF2, RHPN1, RIPOR1, RNF169, RNF2, RNF24, RNH1, RPGR, RPL26L1, RPL30, RPP14, RPS6KA4, RPS6KC1, RRAGB, RTEL1, RTKN, SAMD4A, SAXO6, SCRN3, SEC16A, SEC24B, SENP7, SGCB, SGO1, SH2D2A, SH3BP4, SLC25A16, SLC25A19, SLC25A29, SLC25A36, SLC39A1, SLC44A2, SLC66A1, SLC6A15, SLMAP, SMOC1, SPACA9, SPRYD7, STAU1, STIL, STK16, STRIP2, STT3A, SUFU, SUGP2, SULT1A4, SUPT6H, SYNJ2, SYT17, SYT7, TANGO2, TARS2, TASOR2, TBC1D31, TBC1D5, TBCEL, TBP, TCAF2, TCF25, TCOF1, TEAD2, THOC5, TIMM10B, TIMM8B, TK2, TLR4, TMCC1, TMEM129, TMEM139, TMEM141, TMEM254, TMEM255B, TMEM267, TMEM42, TMPO, TMTC1, TMTC4, TMUB2, TNFRSF14, TOP6BL, TPI1, TPRKB, TRAFD1, TRAPPC6A, TRIM4, TRPM4, TSEN15, TSPAN17, TSPO, TTC21A, TTC3, TTK, TTLL4, TUBB6, TULP4, TUT4, UBQLN1, UBXN1, UBXN2B, UNKL, URGCP, USP19, USP33, WASF1, WASHC3, WDR19, WDR27, WWC1, XRCC3, YIPF1, YPEL5, ZBTB1, ZC3H14, ZEB1, ZFYVE27, ZHX3, ZNF184, ZNF195, ZNF214, ZNF274, ZNF276, ZNF304, ZNF384, ZNF385A, ZNF419, ZNF532, ZNF544, ZNF585A, ZNF592, ZNF621, ZNG1E, ZZZ3
